Paper: PMC5663069 (part 1 of 2)
Source: Rummagene, which extracts columns of genes from supplementary tables. Genes are given as human symbols even where the study used another organism, and not in the table's order.

Column: 13059_2017_1329_MOESM2_ESM.xlsx-170927_Final_Table_tsv-tss_anti_gene_id
Caption: transcriptional read-throughs were filtered out (see “Methods”). Using a running sum algorithm, we defined 1**2**  Antisense transcripts. (XLSX 1601 kb)
Genes (1353): AAAS AAK1 AASDH ABCB6 ABCC4 ABHD17C ACAA1 ACAA2 ACAD9 ACSL4 ACTN1 ACTR1B ACTR3 ACYP2 ADCY9 ADD1 ADISSP ADM ADPRS ADSS2 AFF1 AFF3 AGAP3 AGPAT1 AGPAT5 AHNAK AHRR AIDA AKT3 ALDOA AMMECR1L AMN AMN1 AMOTL2 AMZ2 ANKLE2 ANKRD17 ANKRD28 ANKRD33B ANKRD36B ANKRD50 ANP32B ANP32E AP1G1 AP5S1 APLP2 APMAP APOLD1 ARAP1 ARFGEF1 ARHGAP39 ARHGAP5 ARHGEF1 ARHGEF17 ARHGEF19 ARHGEF2 ARHGEF5 ARID1A ARID2 ARIH1 ARL15 ARL6IP6 ARMC5 ARNT ARNT2 ARPC1A ARPC2 ARRDC3 ARSD ARSJ ASAP1 ASCC3 ASF1B ASH1L ASH2L ASXL1 ATAD3A ATF1 ATF3 ATP2C1 ATP6V0D1 ATP6V0E2 ATP8B1 ATXN1 ATXN2 AXL B3GLCT B4GALT2 BACH1 BAZ2B BBC3 BCAR1 BCAS3 BCL2L2 BCL7B BCL9L BCLAF1 BCOR BHLHE40 BICRA BIRC2 BIRC6 BLCAP BMPR1A BMPR2 BOC BOLA3 BPGM BRD2 BRD4 BRPF3 BRWD3 BSG BTBD10 BTBD9 BTG2 BUB1 C10orf143 C16orf95 C19orf12 C1RL C1orf198 C6orf62 C8orf33 C9orf40 C9orf85 CACNA1C CACNB1 CACYBP CALR CAMK2D CAMSAP1 CAMTA1 CANT1 CANX CAP1 CAPN10 CAPNS1 CAPRIN1 CAPZB CASC3 CAST CAV1 CAVIN3 CBFB CBLL1 CCDC110 CCDC124 CCDC174 CCDC7 CCDC80 CCDC88B CCDC9 CCND1 CCNF CCNL1 CCNT2 CCNY CD109 CD2BP2 CD63 CD81 CDC42BPA CDC42BPB CDC42EP1 CDC42EP3 CDCA4 CDH11 CDH2 CDK11B CDK13 CDK14 CDKN2AIP CDKN2C CDPF1 CDYL CEBPB CENPH CEP135 CEP170 CEP192 CEP78 CEP83 CERK CES2 CFLAR CHCHD5 CHD6 CHD9 CHEK1 CHID1 CHORDC1 CHRAC1 CIC CLASP1 CLCN7 CLMB CLN8 CLPTM1L CLTC CMPK1 CNBP CNN3 CNOT12 CNOT2 CNOT6 COA6 COL16A1 COL6A2 COL6A3 COMMD10 COPG1 COPS8 COQ10B CORO1C COX10 COX7A2 CPAP CPEB2 CRB1 CRCP CREB1 CREB3L1 CREBBP CRIM1 CRPPA CSGALNACT2 CTBP1 CTDSPL CTF1 CTNNAL1 CTTN CUEDC1 CUL1 CYB5R2 CYBC1 CYP20A1 CZIB DAP DARS1 DAZAP1 DBN1 DBNL DCTD DDAH1 DDR1 DDX17 DDX5 DDX50 DDX56 DECR2 DEDD DELE1 DENND2C DENND3 DEPDC5 DGCR6L DGKH DHCR7 DHRS4 DHX30 DIABLO DIAPH3 DICER1 DIDO1 DIP2A DIPK1A DLX1 DMWD DNAJA2 DNAJB2 DNAJB4 DNAJB6 DNAJC27 DNM3 DOCK1 DOCK5 DOCK7 DOP1B DPH5 DPH7 DPP3 DPP9 DPYSL2 DR1 DRAM1 DRG1 DSE DUSP12 DUSP4 DUSP5 DUSP6 DUSP7 DVL2 DYM DYNC1LI1 DYRK1A E2F7 EDA2R EEF1G EFCAB6 EFHC1 EFNB1 EGFR EIF2AK3 EIF3A EIF3D EIF4A2 EIF4A3 EIF4B EIF4G2 EIF5 EIF6 ELAVL1 ELK4 ELL2 ELOB ELOVL1 ELP6 EML1 EMSY ENAH ENO3 ENOPH1 ENSA ENTREP3 EPN2 EPS8L2 ERBIN ERC1 ERCC6L2 EREG ERLIN1 ETV2 ETV3 ETV5 EVC EXT1 EXTL2 EZH2 FAF2 FAHD2A FAM120B FAM135A FAM13B FAM151B FAM174C FAM177A1 FAM86B1 FAM86B2 FARSB FASN FAT1 FBXL17 FBXL19 FBXO28 FBXO38 FBXO5 FBXO7 FBXW11 FCHO2 FER FGF5 FGFRL1 FIGN FKBP1A FLII FMN2 FNBP4 FNDC3A FOSL2 FOXC2 FOXJ2 FOXJ3 FOXN3 FOXP1 FRMD6 FSIP1 FSTL3 FUBP3 FUS FXYD5 GAB2 GABARAPL1 GABPB1 GABPB2 GAN GANAB GARS1 GART GATA2 GATAD2A GATAD2B GATD3 GBE1 GCC2 GDI1 GFOD2 GLI2 GLI3 GLIS2 GLRX5 GMEB2 GNA13 GNAI3 GNB1 GNB2 GOLGB1 GOLPH3 GOT1 GPBP1 GPC1 GPCPD1 GPD2 GPHRB GPN2 GPR107 GPR176 GSDMD GSK3B GSS GSTA4 GSTT2B GTF2IRD2 GTF3C5 GULP1 H3-3A HACD2 HAPSTR1 HCFC1 HDAC11 HDAC7 HELZ HERC1 HERC2 HERC3 HERPUD2 HES5 HEXIM2 HGH1 HGSNAT HHEX HIC1 HIPK3 HIVEP2 HJURP HK2 HMGB1 HMGB3 HMGN2 HMGN3 HNRNPA0 HNRNPA3 HNRNPD HNRNPF HNRNPH1 HNRNPL HNRNPM HNRNPR HNRNPU HOMER3 HOXA1 HOXA6 HOXB2 HOXC10 HP1BP3 HSDL2 HSP90AA1 HSPA4 HSPA8 HSPH1 IARS1 ID1 IFIT5 IFNAR1 IFT140 IGF2BP2 IGFBP6 IL11 IL15 IL1R2 IL3RA ILKAP IMP3 IMP4 INAFM1 INF2 ING1 ING2 ING3 ING5 INPP5A INPP5K INTS6 IP6K1 IPO5 IREB2 IRF1 IRS2 IRX3 IRX5 ISL1 ITFG2 ITGB1 ITPR1 IWS1 JAG1 JAZF1 JUND KANSL1 KAT6A KAT6B KATNAL1 KAZALD1 KCMF1 KCTD1 KCTD13 KCTD15 KCTD7 KDM2B KDM4C KDM5B KDM6A KEAP1 KHDC1 KIAA1614 KIF20B KIF23 KIF27 KIFC1 KLC1 KLF10 KLF11 KLF12 KLF13 KLF2 KLF6 KLF7 KLHDC4 KLHL5 KMT2D KMT5B KPNB1 KRCC1 KRT19 LAMP1 LARP1 LARP4B LATS2 LAYN LCA5 LEKR1 LEMD2 LGALS1 LIMD2 LIME1 LIN7C LLPH LMO7 LPCAT4 LPP LPXN LRRC37A3 LRRC59 LRRFIP2 LRRK1 LSM14A LSM8 LSS LUC7L2 LUZP1 LZTS2 MACROH2A1 MAD2L1 MADCAM1 MAGOHB MALT1 MAN1A2 MANEA MAP3K2 MAP3K20 MAP3K4 MAP4K4 MAP7D1 MAPK8IP3 MARCHF6 MARK4 MARVELD1 MASP1 MATN1 MAZ MBD3 MBNL1 MBOAT2 MBTPS1 MCAM MCL1 MCPH1 MDM2 MED24 MEGF9 MEIS2 MEMO1 METRNL METTL21A MEX3D MGAT1 MGRN1 MGST1 MIB2 MICAL3 MICALL1 MICB MICU3 MIS18BP1 MKLN1 MLLT10 MMAA MMADHC MNT MOCOS MORC2 MOSMO MPDU1 MPV17 MRGPRF MRPL18 MRPL36 MRPS23 MRTFA MSANTD2 MSL1 MSL2 MTCH1 MTF1 MTHFD1 MTIF3 MUC12 MVB12A MVD MYADM MYBL1 MYG1 MYL12A MYNN MYO1B MYO1C MYO1F MYO5A MYOCD NAA35 NAALADL2 NABP1 NAGA NAGK NANP NARF NAT10 NAV2 NCAPG2 NCOR1 NDUFA10 NDUFS4 NDUFS7 NDUFV3 NECAP1 NECTIN3 NEDD4 NEK9 NELFA NELFB NEXN NFATC4 NFE2L1 NFIL3 NFKB1 NFKB2 NFKBIA NFKBID NFKBIZ NFX1 NFYC NGRN NHEJ1 NHSL1 NIBAN2 NID1 NIPA1 NIPBL NLRC5 NME2 NME6 NMNAT2 NNT NOL10 NOM1 NOP2 NOP58 NPM1 NPTN NR2C2 NRBP1 NRP1 NRP2 NRSN2 NSD1 NSD2 NTM NUAK1 NUBP1 NUDT5 NUP133 NUP153 NUP54 NUP85 NXNL2 OSBP OSBPL3 OSBPL6 OTUD5 OTUD6B OTULIN OXT P3H3 P4HA2 P4HB PACSIN2 PAN3 PANK1 PANK2 PANX1 PAPOLA PARP12 PARVB PCBP1 PCBP4 PCCA PCIF1 PCMTD1 PCNA PCNX4 PCOLCE PCYT1A PDCD6IP PDE1C PDE5A PDE8A PDIK1L PDLIM7 PDXK PDZRN3 PEMT PEX26 PFKL PGRMC2 PHF19 PHF2 PHKA2 PHLDA1 PHLDA2 PHLDA3 PHLDB1 PHLDB2 PICALM PIEZO1 PIGK PIH1D1 PIM3 PIPOX PITHD1 PITPNB PKD2 PKM PKMYT1 PKP3 PLA2G1B PLEKHG4 PLEKHH3 PLEKHN1 PLK2 PLK3 PLXNB3 PMAIP1 PMP22 PNISR PNRC1 PODNL1 POFUT2 POGZ POLDIP3 POLE4 POLR1H POLR2H POLRMT POMP POP7 PPDPF PPFIBP1 PPM1A PPM1D PPM1F PPM1L PPP1CB PPP1R12A PPP1R15A PPP1R15B PPP1R26 PPP2R5E PPP3CC PPP4R1 PPP4R2 PPP4R3A PPP6R1 PPP6R3 PRC1 PRDM11 PRDM5 PRDM8 PRDX6 PRICKLE3 PRKAB2 PRKAR2A PRKCA PRKCE PRKG1 PRMT9 PRP4K PRPF38B PRPF8 PRRC2C PRSS23 PRXL2B PRXL2C PSCA PSMA5 PSMC3 PSMD5 PTAR1 PTBP1 PTBP3 PTCH1 PTDSS2 PTGR3 PTK7 PTP4A1 PTP4A2 PTPA PTPN12 PTPN18 PTPN2 PTPN23 PTPRM PTPRS PUF60 PUM3 PWWP2B PWWP3A PYGB PYGO1 QARS1 QSOX1 RAB11B RAB14 RAB33B RAB35 RAB6A RAB7A RABEP2 RABGEF1 RAD51 RAD9A RAF1 RAI1 RALA RAN RANBP3 RAP1GDS1 RAP2C RASA4 RASAL2 RASSF1 RASSF4 RASSF8 RAVER1 RB1CC1 RBM15 RBM23 RBM25 RBM26 RBM39 RBX1 RCC2 RCOR1 RCOR3 REEP3 RELB RET REV3L RFX1 RFX2 RFX3 RGPD5 RGPD6 RGS12 RHBDF2 RHOB RIC1 RIC8A RICTOR RILPL1 RIPK1 RIPOR2 RLF RNASEH1 RNF11 RNF139 RNF145 RNF168 RNF213 RNF217 RNF220 RNF4 RNLS RNPC3 RNPEP ROCK2 RPF2 RPL10 RPL21 RPL27 RPL27A RPL30 RPL37 RPL7L1 RPL8 RPN1 RPP25L RPS13 RPS14 RPS29 RPS5 RPS9 RRAGC RRAS2 RRM1 RRM2 RSL1D1 RTCA RTF1 RTL8B RUFY3 RUMY1 RUMY2 RUNX1 RUSF1 RWDD1 RXRA S100A10 S100A2 S1PR1 SAE1 SALL1 SAMM50 SAP130 SAP30L SART3 SATB2 SBF2 SCAF1 SCAF4 SCAF8 SCAND3 SCLY SDC1 SDCBP2 SDCCAG8 SEC11A SEC24B SEC31B SEC61G SEC63 SEH1L SEMA4B SEMA4C SENP7 SEPTIN11 SEPTIN7 SEPTIN9 SERINC5 SERTAD1 SERTAD2 SET SETD2 SETD3 SETD5 SF1 SF3B1 SF3B2 SFR1 SGK1 SGMS1 SH2B1 SH3RF3 SHC1 SIAH1 SIGIRR SIN3A SIRPA SIX1 SIX2 SIX5 SKIDA1 SLAIN2 SLBP SLC12A2 SLC15A4 SLC16A1 SLC20A1 SLC25A24 SLC25A28 SLC25A39 SLC26A6 SLC27A4 SLC35B3 SLC35E1 SLC35F5 SLC38A1 SLC3A2 SLC43A2 SLC4A11 SLC66A2 SLC6A9 SLF2 SLFN12 SMAD4 SMARCA4 SMARCC1 SMARCE1 SMC2 SMC5 SMC6 SMG7 SMG9 SMIM20 SMURF1 SNAPC1 SNAPC2 SND1 SNRNP200 SNRPA1 SNRPB SNTB2 SOCS2 SP1 SP2 SP3 SPAG7 SPATA18 SPCS3 SPEN SPG7 SPHK1 SPIN1 SPPL2A SPRY4 SPRYD3 SRCAP SREBF1 SRGAP2B SRP54 SRP72 SRRM1 SRRM2 SRSF1 SRSF5 SRSF6 SSBP2 SSC4D SSH1 ST3GAL1 ST3GAL4 STAG1 STAG2 STAM STARD7 STARD9 STING1 STIP1 STK10 STK11IP STK24 STRADA STRIP1 STT3A STX18 STX4 SUGT1 SUPT5H SUPT6H SVEP1 SYF2 SYNCRIP SYT5 TAB2 TACC1 TACC2 TAF1 TAF11 TAGLN2 TAOK3 TAPT1 TARBP2 TARDBP TARS1 TBC1D14 TBC1D2 TBC1D22A TBC1D24 TBPL1 TBX18 TBX3 TBX5 TCF20 TCF25 TDRD3 TEDC1 TEP1 TES TEX9 TFAP2A TFAP2C TFB1M TFIP11 TGFB1I1 TGIF1 TGOLN2 THADA TIAL1 TIMM10 TJP1 TLK2 TLN2 TLNRD1 TM2D3 TMCC1 TMCO1 TMEM11 TMEM128 TMEM131 TMEM147 TMEM161B TMEM167B TMEM18 TMEM183A TMEM237 TMEM250 TMEM259 TMEM267 TMEM43 TMEM87B TMEM9B TMSB15B TMTC4 TNFRSF11B TNIP1 TNK2 TNKS2 TNS1 TOB2 TOLLIP TOP1 TOP6BL TOX TP53I13 TPBG TPD52L2 TPM1 TPM2 TPP2 TPRA1 TPX2 TRAPPC10 TRERF1 TRHDE TRIM11 TRIM25 TRIM39 TRIM69 TRIM7 TRPC3 TRRAP TSC22D1 TSG101 TSHZ3 TSPAN4 TSPAN5 TSPAN9 TSR1 TSSC4 TTC32 TTL TTLL12 TUBA1C TUBB3 TUBB4B TULP3 TUT7 TWIST1 TWIST2 TXNDC11 TXNL4A UACA UBA2 UBA6 UBC UBE2D3 UBE2G2 UBE2J2 UBE2Q2 UBL7 UBLCP1 UBP1 UBQLN1 UBR4 UBTD2 UFL1 UFM1 UGDH UGGT1 UPF3A UQCRC2 USF1 USF2 USP24 USP3 USP34 USP4 USP42 USP48 USP5 USP54 UTP18 UVSSA VCP VDAC1 VEGFA VILL VIM VMP1 VPS26A VPS26C VPS28 VSIG10L WAC WAPL WARS2 WBP11 WDR1 WDR37 WDR45B WDR5 WDR55 WDR82 WEE1 WNT5B WNT9A WSB2 WTIP WWC3 WWTR1 XRN2 YAP1 YBX1 YIPF6 YME1L1 YPEL5 YTHDC1 YTHDF1 YWHAE YWHAZ YY1 ZBED5 ZBTB10 ZBTB26 ZBTB35 ZBTB39 ZBTB4 ZBTB47 ZC3H18 ZC3H3 ZC3H6 ZC3H7A ZCCHC24 ZCCHC9 ZDHHC14 ZDHHC8 ZEB1 ZFAND2A ZFAND3 ZFAND5 ZFAT ZFHX3 ZFR ZKSCAN2 ZMIZ1 ZMPSTE24 ZMYM2 ZMYM5 ZNF133 ZNF143 ZNF148 ZNF184 ZNF225 ZNF232 ZNF248 ZNF263 ZNF274 ZNF292 ZNF367 ZNF384 ZNF428 ZNF451 ZNF460 ZNF461 ZNF470 ZNF487 ZNF496 ZNF518A ZNF528 ZNF529 ZNF532 ZNF574 ZNF580 ZNF592 ZNF594 ZNF622 ZNF668 ZNF672 ZNF674 ZNF70 ZNF703 ZNF706 ZNF710 ZNF746 ZNF76 ZNF775 ZNF778 ZNF785 ZNF865 ZPR1 ZSCAN5A ZSWIM4 ZYX

Column: 13059_2017_1329_MOESM2_ESM.xlsx-170927_Final_Table_tsv-tss_anti_gene_name
Caption: transcriptional read-throughs were filtered out (see “Methods”). Using a running sum algorithm, we defined 1**2**  Antisense transcripts. (XLSX 1601 kb)
Genes (1365): AAAS AAK1 AASDH ABCB6 ABCC4 ABHD17C ACAA1 ACAA2 ACAD9 ACSL4 ACTN1 ACTR1B ACTR3 ACYP2 ADCY9 ADD1 ADISSP ADM ADPRS ADSS2 AFF1 AFF3 AGAP3 AGPAT1 AGPAT5 AHNAK AHRR AIDA AKT3 ALDOA AMMECR1L AMN AMN1 AMOTL2 AMZ2 ANKLE2 ANKRD17 ANKRD28 ANKRD33B ANKRD36B ANKRD50 ANP32B ANP32E AP1G1 AP5S1 APLP2 APMAP APOLD1 ARAP1 ARFGEF1 ARHGAP23 ARHGAP39 ARHGAP5 ARHGEF1 ARHGEF17 ARHGEF19 ARHGEF2 ARHGEF5 ARID1A ARID2 ARIH1 ARL15 ARL6IP6 ARMC5 ARNT ARNT2 ARPC1A ARPC2 ARRDC3 ARSD ARSJ ASAP1 ASCC3 ASF1B ASH1L ASH2L ASXL1 ATAD3A ATF1 ATF3 ATP2C1 ATP6V0D1 ATP6V0E2 ATP8B1 ATXN1 ATXN2 AXL B3GLCT B4GALT2 BACH1 BAZ2B BBC3 BCAR1 BCAS3 BCL2L2 BCL7B BCL9L BCLAF1 BCOR BHLHE40 BICRA BIRC2 BIRC6 BLCAP BMPR1A BMPR2 BOC BOLA3 BPGM BRD2 BRD4 BRPF3 BRWD3 BSG BTBD10 BTBD9 BTG2 BUB1 C10orf143 C16orf95 C19orf12 C1RL C1orf198 C6orf62 C8orf33 C9orf40 C9orf85 CACNA1C CACNB1 CACYBP CALR CAMK2D CAMSAP1 CAMTA1 CANT1 CANX CAP1 CAPN10 CAPNS1 CAPRIN1 CAPZB CASC3 CAST CAV1 CAVIN3 CBFB CBLL1 CC2D2B CCDC110 CCDC124 CCDC174 CCDC7 CCDC80 CCDC88B CCDC9 CCND1 CCNF CCNL1 CCNT2 CCNY CD109 CD2BP2 CD63 CD81 CDC42BPA CDC42BPB CDC42EP1 CDC42EP3 CDCA4 CDH11 CDH2 CDK11B CDK13 CDK14 CDKN2AIP CDKN2C CDPF1 CDYL CEBPB CENPH CEP135 CEP170 CEP192 CEP78 CEP83 CERK CES2 CFLAR CHCHD5 CHD6 CHD9 CHEK1 CHID1 CHORDC1 CHRAC1 CIC CLASP1 CLCN7 CLMB CLN8 CLPTM1L CLTC CMPK1 CNBP CNN3 CNOT12 CNOT2 CNOT6 COA6 COL16A1 COL6A2 COL6A3 COMMD10 COPG1 COPS8 COQ10B CORO1C COX10 COX7A2 CPAP CPEB2 CRB1 CRCP CREB1 CREB3L1 CREBBP CRIM1 CRPPA CSGALNACT2 CTBP1 CTDSPL CTF1 CTNNAL1 CTTN CUEDC1 CUL1 CYB5R2 CYBC1 CYP20A1 CZIB DAP DARS1 DAZAP1 DBN1 DBNL DCP1A DCTD DDAH1 DDR1 DDX17 DDX5 DDX50 DDX56 DECR2 DEDD DELE1 DENND2C DENND3 DEPDC5 DGCR6L DGKH DHCR7 DHRS4 DHX30 DIABLO DIAPH3 DICER1 DIDO1 DIP2A DIPK1A DLX1 DMWD DNAJA2 DNAJB2 DNAJB4 DNAJB6 DNAJC27 DNM3 DOCK1 DOCK5 DOCK7 DOP1B DPH5 DPH7 DPP3 DPP9 DPYSL2 DR1 DRAM1 DRG1 DSE DUSP12 DUSP4 DUSP5 DUSP6 DUSP7 DVL2 DYM DYNC1LI1 DYRK1A E2F7 EDA2R EEF1G EFCAB6 EFHC1 EFNB1 EGFR EIF2AK3 EIF3A EIF3D EIF4A2 EIF4A3 EIF4B EIF4G2 EIF5 EIF6 ELAVL1 ELK4 ELL2 ELOB ELOVL1 ELP6 EML1 EMSY ENAH ENO3 ENOPH1 ENSA ENTREP3 EPN2 EPS8L2 ERBIN ERC1 ERCC6L2 EREG ERLIN1 ETV2 ETV3 ETV5 EVC EXT1 EXTL2 EZH2 FAF2 FAHD2A FAM120B FAM135A FAM13B FAM151B FAM174C FAM177A1 FAM86B1 FAM86B2 FARSB FASN FAT1 FBXL17 FBXL19 FBXO28 FBXO38 FBXO5 FBXO7 FBXW11 FCHO2 FER FGF5 FGFRL1 FIGN FKBP1A FLII FMC1-LUC7L2 FMN2 FNBP4 FNDC3A FOSL2 FOXC2 FOXJ2 FOXJ3 FOXN3 FOXP1 FRMD6 FSIP1 FSTL3 FUBP3 FUS FXYD5 GAB2 GABARAPL1 GABPB1 GABPB2 GAN GANAB GART GATA2 GATAD2A GATAD2B GATD3 GBE1 GCC2 GDI1 GFOD2 GGNBP2 GLI2 GLI3 GLIS2 GLRX5 GMEB2 GNA13 GNAI3 GNB1 GNB2 GOLGB1 GOLPH3 GOT1 GPBP1 GPC1 GPCPD1 GPD2 GPHRB GPN2 GPR107 GPR176 GSDMD GSK3B GSS GSTA4 GSTT2B GTF2IRD2 GTF3C5 GULP1 H3-3A H3C3 HACD2 HAPSTR1 HCFC1 HDAC11 HDAC7 HELZ HERC1 HERC2 HERC3 HERPUD2 HES5 HEXIM2 HGH1 HGSNAT HHEX HIC1 HIPK3 HIVEP2 HJURP HK2 HMGB1 HMGB3 HMGN2 HMGN3 HNRNPA0 HNRNPA3 HNRNPD HNRNPF HNRNPH1 HNRNPL HNRNPM HNRNPR HNRNPU HOMER3 HOMEZ HOXA1 HOXA6 HOXB2 HOXC10 HP1BP3 HSDL2 HSP90AA1 HSPA4 HSPA8 HSPH1 IARS1 ID1 IFIT5 IFNAR1 IFT140 IGF2BP2 IGFBP6 IL11 IL15 IL1R2 IL3RA ILKAP IMP3 IMP4 INAFM1 INF2 ING1 ING2 ING3 ING5 INPP5A INPP5K INTS6 IP6K1 IPO5 IQCJ-SCHIP1 IREB2 IRF1 IRS2 IRX3 IRX5 ISL1 ITFG2 ITGB1 ITPR1 IWS1 JAG1 JAZF1 JUND KANSL1 KAT6A KAT6B KATNAL1 KAZALD1 KCMF1 KCTD1 KCTD13 KCTD15 KCTD7 KDM2B KDM4C KDM5B KDM6A KEAP1 KHDC1 KIAA1614 KIF20B KIF23 KIF27 KIFC1 KLC1 KLF10 KLF11 KLF12 KLF13 KLF2 KLF6 KLF7 KLHDC4 KLHL5 KMT2B KMT2D KMT5B KPNB1 KRCC1 KRT19 LAMP1 LARP1 LARP4B LATS2 LAYN LCA5 LEKR1 LEMD2 LGALS1 LIMD2 LIME1 LIN7C LLPH LMO7 LPCAT4 LPP LPXN LRRC37A3 LRRC59 LRRFIP2 LRRK1 LSM14A LSS LUZP1 LZTS2 MACROH2A1 MAD2L1 MADCAM1 MAGOHB MALT1 MAN1A2 MANEA MAP3K2 MAP3K20 MAP3K4 MAP4K4 MAP7D1 MAPK8IP3 MARCHF6 MARK4 MARVELD1 MASP1 MATN1 MAZ MBD3 MBNL1 MBOAT2 MBTPS1 MCAM MCL1 MCPH1 MDM2 MED24 MEGF9 MEIS2 MEMO1 METRNL METTL21A MEX3D MGAT1 MGRN1 MGST1 MIB2 MICAL2 MICAL3 MICALL1 MICB MICU3 MIS18BP1 MKLN1 MLLT10 MMAA MMADHC MMP23B MNT MOCOS MORC2 MOSMO MPDU1 MPV17 MRGPRF MRPL18 MRPL36 MRPS23 MRTFA MSANTD2 MSL1 MSL2 MTCH1 MTF1 MTHFD1 MTIF3 MUC12 MVB12A MVD MYADM MYBL1 MYG1 MYL12A MYNN MYO1B MYO1C MYO1F MYO5A MYOCD NAA35 NAA38 NAALADL2 NABP1 NAGA NAGK NANP NARF NAT10 NAV2 NCAPG2 NCOR1 NDUFA10 NDUFS4 NDUFS7 NDUFV3 NECAP1 NECTIN3 NEDD4 NEK9 NELFA NELFB NEXN NFATC4 NFE2L1 NFIL3 NFKB1 NFKB2 NFKBIA NFKBID NFKBIZ NFX1 NFYC NGRN NHEJ1 NHSL1 NIBAN2 NID1 NIPA1 NIPBL NLRC5 NME1-NME2 NME6 NMNAT2 NNT NOL10 NOM1 NOP2 NOP58 NPM1 NPTN NR2C2 NRBP1 NRP1 NRP2 NRSN2 NSD1 NSD2 NTM NUAK1 NUBP1 NUDT5 NUP133 NUP153 NUP54 NUP85 NXNL2 OSBP OSBPL3 OSBPL6 OTUD5 OTUD6B OTULIN OXT P3H3 P4HA2 P4HB PACSIN2 PAN3 PANK1 PANK2 PANX1 PAPOLA PARP12 PARVB PCBP1 PCBP4 PCCA PCIF1 PCMTD1 PCNA PCNX4 PCOLCE PCYT1A PDCD6IP PDE1C PDE5A PDE8A PDIK1L PDLIM7 PDXK PDZRN3 PEMT PEX26 PFKL PGRMC2 PHF19 PHF2 PHKA2 PHLDA1 PHLDA2 PHLDA3 PHLDB1 PHLDB2 PICALM PIEZO1 PIGK PIH1D1 PIM3 PIPOX PITHD1 PITPNB PKD2 PKM PKMYT1 PKP3 PLA2G1B PLEKHG4 PLEKHH3 PLEKHN1 PLK2 PLK3 PLXNB3 PMAIP1 PMP22 PNISR PNRC1 PODNL1 POFUT2 POGZ POLDIP3 POLE4 POLR1H POLR2H POLRMT POMP POP7 PPDPF PPFIBP1 PPM1A PPM1D PPM1F PPM1L PPP1CB PPP1R12A PPP1R15A PPP1R15B PPP1R26 PPP2R5E PPP3CC PPP4R1 PPP4R2 PPP4R3A PPP4R3B PPP6R1 PPP6R3 PRC1 PRDM11 PRDM5 PRDM8 PRDX6 PRICKLE3 PRKAB2 PRKAR2A PRKCA PRKCE PRKG1 PRMT9 PRP4K PRPF38B PRPF8 PRRC2C PRSS23 PRXL2B PRXL2C PSCA PSMA5 PSMC3 PSMD5 PTAR1 PTBP1 PTBP3 PTCH1 PTDSS2 PTGR3 PTK7 PTP4A1 PTP4A2 PTPA PTPN12 PTPN18 PTPN2 PTPN23 PTPRM PTPRS PUF60 PUM3 PWWP2B PYGB PYGO1 QSOX1 RAB11B RAB14 RAB33B RAB35 RAB6A RAB7A RABEP2 RABGEF1 RAD51 RAD9A RAF1 RAI1 RALA RAN RANBP3 RAP1GDS1 RAP2C RASA4 RASAL2 RASSF1 RASSF4 RASSF8 RAVER1 RB1CC1 RBM15 RBM15B RBM23 RBM25 RBM26 RBM39 RBM8A RBX1 RCC2 RCOR1 RCOR3 REEP3 RELB RET REV3L RFX1 RFX2 RFX3 RGPD5 RGPD6 RGS12 RHBDF2 RHOB RIC1 RIC8A RICTOR RILPL1 RIPK1 RIPOR2 RLF RNASE11 RNASEH1 RNF11 RNF139 RNF145 RNF168 RNF213 RNF217 RNF220 RNF4 RNLS RNPC3 RNPEP ROCK2 RPF2 RPL10 RPL21 RPL27 RPL27A RPL30 RPL37 RPL7L1 RPL8 RPN1 RPP25L RPS13 RPS14 RPS17 RPS29 RPS5 RPS9 RRAGC RRAS2 RRM1 RRM2 RSL1D1 RTCA RTF1 RTL8B RUFY3 RUMY1 RUMY2 RUNX1 RUSF1 RWDD1 RXRA S100A10 S100A2 S1PR1 SAE1 SALL1 SAMM50 SAP130 SAP30L SART3 SATB2 SBF2 SCAF1 SCAF4 SCAF8 SCAND3 SCLY SDC1 SDCBP2 SDCCAG8 SEC11A SEC24B SEC31B SEC61G SEC63 SEH1L SEMA4B SEMA4C SENP7 SERINC5 SERTAD1 SERTAD2 SET SETD2 SETD3 SETD5 SF1 SF3B1 SF3B2 SFR1 SGK1 SGMS1 SH2B1 SH3RF3 SHC1 SIAH1 SIGIRR SIN3A SIRPA SIX1 SIX2 SIX5 SKIDA1 SLAIN2 SLBP SLC12A2 SLC15A4 SLC16A1 SLC20A1 SLC25A24 SLC25A28 SLC25A39 SLC25A53 SLC26A6 SLC27A4 SLC35B3 SLC35E1 SLC35F5 SLC38A1 SLC3A2 SLC43A2 SLC4A11 SLC66A2 SLC6A9 SLF2 SLFN12 SMAD4 SMARCA4 SMARCC1 SMARCE1 SMC2 SMC5 SMC6 SMG7 SMG9 SMIM20 SMURF1 SNAPC1 SNAPC2 SND1 SNRNP200 SNRPA1 SNRPB SNTB2 SOCS2 SP1 SP2 SP3 SPAG7 SPATA18 SPCS3 SPEN SPG7 SPHK1 SPIN1 SPPL2A SPRY4 SPRYD3 SRCAP SREBF1 SRGAP2B SRP54 SRP72 SRRM1 SRRM2 SRSF1 SRSF5 SRSF6 SSBP2 SSC4D SSH1 ST3GAL1 ST3GAL4 STAG1 STAG2 STAM STARD7 STARD9 STING1 STIP1 STK10 STK11IP STK24 STRADA STRIP1 STT3A STX18 STX4 SUGT1 SUPT5H SUPT6H SVEP1 SYF2 SYNCRIP SYT5 TAB2 TACC1 TACC2 TAF1 TAF11 TAGLN2 TAOK3 TAPT1 TARBP2 TARDBP TARS1 TBC1D14 TBC1D2 TBC1D22A TBC1D24 TBPL1 TBX18 TBX3 TBX5 TCF20 TCF25 TDRD3 TEDC1 TEP1 TES TEX9 TFAP2A TFAP2C TFB1M TFIP11 TGFB1I1 TGIF1 TGOLN2 THADA TIAL1 TIMM10 TJP1 TLK2 TLN2 TLNRD1 TM2D3 TMCC1 TMCO1 TMEM11 TMEM128 TMEM131 TMEM147 TMEM161B TMEM167B TMEM18 TMEM183A TMEM237 TMEM250 TMEM259 TMEM267 TMEM43 TMEM87B TMEM9B TMSB15B TMTC4 TNFRSF11B TNIP1 TNK2 TNKS2 TNS1 TOB2 TOLLIP TOP1 TOP6BL TOX TP53I13 TPBG TPD52L2 TPM1 TPM2 TPP2 TPRA1 TPX2 TRAPPC10 TRERF1 TRHDE TRIM11 TRIM25 TRIM39 TRIM69 TRIM7 TRPC3 TRRAP TSC22D1 TSG101 TSHZ3 TSPAN4 TSPAN5 TSPAN9 TSR1 TSSC4 TTC32 TTL TTLL12 TUBA1C TUBB3 TUBB4B TULP3 TUT7 TWIST1 TWIST2 TXNDC11 TXNL4A UACA UBA2 UBA6 UBC UBE2D3 UBE2G2 UBE2J2 UBE2Q2 UBL7 UBLCP1 UBP1 UBQLN1 UBR4 UBTD2 UFL1 UFM1 UGDH UGGT1 UPF3A UQCRC2 USF1 USF2 USP24 USP3 USP34 USP4 USP42 USP48 USP5 USP54 UTP18 UVSSA VCP VDAC1 VEGFA VILL VIM VMP1 VPS26A VPS26C VPS28 VSIG10L WAC WAPL WARS2 WBP11 WDR1 WDR37 WDR45B WDR5 WDR55 WDR82 WEE1 WNT5B WNT9A WSB2 WTIP WWC3 WWTR1 XRN2 YAP1 YBX1 YIPF6 YME1L1 YPEL5 YTHDC1 YTHDF1 YWHAE YWHAZ YY1 ZBED5 ZBTB10 ZBTB26 ZBTB35 ZBTB39 ZBTB4 ZBTB47 ZC3H18 ZC3H3 ZC3H6 ZC3H7A ZCCHC24 ZCCHC9 ZDHHC14 ZDHHC8 ZEB1 ZFAND2A ZFAND3 ZFAND5 ZFAT ZFHX3 ZFR ZKSCAN2 ZMIZ1 ZMPSTE24 ZMYM2 ZMYM5 ZNF133 ZNF143 ZNF148 ZNF184 ZNF2 ZNF225 ZNF232 ZNF248 ZNF263 ZNF274 ZNF292 ZNF367 ZNF384 ZNF428 ZNF451 ZNF460 ZNF461 ZNF470 ZNF487 ZNF496 ZNF518A ZNF528 ZNF529 ZNF532 ZNF574 ZNF580 ZNF592 ZNF594 ZNF622 ZNF668 ZNF672 ZNF674 ZNF70 ZNF703 ZNF706 ZNF710 ZNF746 ZNF747 ZNF76 ZNF775 ZNF778 ZNF785 ZNF865 ZPR1 ZSCAN5A ZSWIM4 ZYX
